Paper: PMC8195874
Source: Rummagene, which extracts columns of genes from supplementary tables. Genes are given as human symbols even where the study used another organism, and not in the table's order.

Column: Supp_TableS3.docx-0-Gene
Caption: **Supplementary Table S3**  Supplemental data
Genes (19): BCL11A, BRAF, CASP9, CDKN2A, CNKSR1, EGFR, FGFR3, KMT2D, NIN, PDE4DIP, PHLDB3, PLAG1, PTEN, SPOP, TMEM94, TP53, TTC14, UNC5D, ZP3

Column: thy.2020.0307.nxml--Gene_variants
Caption: 91 thyroid samples (Supplementary Table S2), of which 57 (48%) were identified by RNA-Seq (**Table 2**)  Detection Rates of Mutations by RNA Sequencing Analysis Compared with Targeted DNA Sequencing in 91 Thyroid Samples (47 Tissue and 44 Fine-Needle Aspiration Samples)BRAFRAS (NRAS, HRAS, KRAS)TERTTP53EIF1AXPTENPIK3CATSHRDICER1All variants
Genes (8): BRAF, DICER1, EIF1AX, PIK3CA, PTEN, TERT, TP53, TSHR

Column: Supp_TableS2.docx-0-Gene
Caption: Bethesda VI. Overall, targeted DNA sequencing detected 118 gene mutations in 91 thyroid samples (**Supplementary Table S2**)  Supplemental data
Genes (11): BRAF, DICER1, EIF1AX, HRAS, KRAS, NRAS, PIK3CA, PTEN, TERT, TP53, TSHR
